Paper: PMC10353738
Gene lists read by software from the paper's tables and supplementary files (Rummagene). Names were converted to human gene symbols, whatever the organism studied; row order is not kept.

Column: fonc-13-1142017.pdf-3-Gene_markers
Genes (8): CD163, CD19, CD68, CD86, CD8A, CD8B, GATA3, KIR3DL1

Column: fonc-13-1142017.pdf-4-Unnamed_1
Genes (6): CCR8, CTLA4, FOXP3, LAG3, STAT3, STAT6

Column: fonc-13-1142017.pdf-5-Gene_markers
Genes (12): CCL2, CD163, CD274, CD68, CD86, CTLA4, GZMB, IL10, IRF5, LAG3, MS4A4A, VSIG4
